Paper: PMC11300594
Source: Rummagene, which extracts columns of genes from supplementary tables. Genes are given as human symbols even where the study used another organism, and not in the table's order.

Column: 41598_2024_Article_66437.nxml-Table_1-Drug_therapeutic_target
Genes (10): CYP26A1 EDNRA JUN PDE11A PRKG2 S100B SLC5A2 SLC6A2 VEGFA VEGFD
